Paper: PMC12403925
Source: Rummagene, which extracts columns of genes from supplementary tables. Genes are given as human symbols even where the study used another organism, and not in the table's order.

Column: 12864_2025_Article_11980.nxml-Table_1-Selection_type
Genes (5): MT-ND6 MT-CO2 MT-ND2 MT-ND4 MT-ND5

Column: 12864_2025_Article_11980.nxml-Table_2-Gene
Genes (12): MT-ND4 MT-CYB MT-ND2 MT-CO1 MT-ATP6 MT-ND4L MT-CO3 MT-CO2 MT-ND5 MT-ND6 MT-ND1 MT-ND3
